Gene lists read by software from the paper's tables and supplementary files (Rummagene). Names were converted to human gene symbols, whatever the organism studied; row order is not kept.

Genes (760): SAPCD1, PEX39, SUSD1, YY1AP1, LARP6, MSMP, LPCAT4, TNFAIP2, GMPR2, GLI4, CTNS, TRAPPC12, WDR25, MTA1, TRPV3, ZDHHC8, CIAO3, TRAFD1, FLCN, SFSWAP, TNFSF13, ZMYM3, SFXN2, RAB11FIP3, NOXO1, UVSSA, INTS3, FASN, FSTL4, HEXA, IVD, ZNF346, COL6A2, ZXDC, CCDC200, SUGP1, ZFTRAF1, ALKBH6, SLC26A11, MAN2A2, TYMP, DPH1, COQ4, TIGD5, CPVL, AEBP1, GPR107, TSEN54, SEMA4C, UPK3BL1, EFNA3, MROH1, ACADVL, YIPF3, TIAM2, TMEM129, RABEP2, SMG1, IFT20, SLC37A4, GRAMD1A, MTG1, ADAMTS16, ZSWIM4, MAN1B1, BSDC1, DNASE2, DBP, SPTBN5, ZNF619, AOC3, ZMIZ2, LRRC14, ARMH3, ATP2A3, VPS11, DEDD2, PARP12, CREB3L1, FSTL1, ITGA11, FCHSD1, ELMO2, ZNF778, OXLD1, DNAAF1, TST, MOV10, UVRAG, TNFSF12, PPP1R17, TAOK2, RAPGEF3, ANKHD1, SLC50A1, PLXND1, SDF2, MINK1, P3H4, MAPK13, VPS9D1, STARD3, MIGA2, ACP2, KDELR1, CRAT, NAGK, EXOC3, LMO7, NEURL4, KCNB2, ZBTB7B, TAF1C, PHKG1, AKR1A1, ZSCAN18, IBA57, HIP1R, ADAMTS2, CD81, ATP1A3, FBH1, ZNF205, TMEM175, PAOX, ANO7, BNC2, PEX6, GRN, COL9A2, GBGT1, UCHL1, NCBP3, TMEM234, GALNT8, PDCD6, EIF4EBP3, MAST2, CST3, ELP2, BRD8, PTPRK, NCDN, EP300, LRIG3, ZNF26, BCL2L2-PABPN1, RPS6KL1, LRP5, FBXO41, MAP1A, SLC6A17, RNF123, SPAG8, KCNA6, SCG5, ARID5A, CDK11A, NBPF9, ZSWIM3, SLC4A11, CUX2, NPTXR, ADGRA1, RETREG3, SZT2, SPSB3, EHD1, TRMT2A, RASSF7, ACVR1B, COL13A1, EXOC7, PILRB, ANKMY1, HECW2, PIGG, POR, OSGEP, EML2, POMGNT1, CIC, AMIGO3, ZNF16, LRFN3, ZFAND2B, DNAJC13, PPOX, PGS1, DAGLA, ATF6B, AMDHD2, LIN37, NR2F1, TMEM79, CTSA, LRRC24, CCDC24, CNBD2, UNC93B1, ATP6AP1, FAM234A, ZFYVE21, SUMF1, IL17RA, SLC38A10, GGA1, IKBKE, POU6F1, FHL3, DALRD3, DCAKD, RFX1, ZFYVE19, CTC1, LGMN, KDELR3, MSRA, CCDC97, SLC20A2, ZDHHC24, SLC9A8, FBF1, ACTRT3, LAT, BAHCC1, NUP210, MAPK11, DGKQ, NDRG4, NUDT16L1, RETREG2, SYVN1, ABCC10, TSPAN5, XKR7, PLPP5, SLC8B1, ITM2A, TMEM200B, TSPYL2, RGP1, SHF, ADCK1, PPP1R37, ARHGAP45, ATP6V0A1, PIGU, TMEM161A, FAHD2B, GDF9, CC2D1A, HELZ2, PIGS, SEMA3F, TMSB4Y, RXRB, PLEKHJ1, IFT172, SNRNP70, ABHD15, SRRM2, RET, ANAPC2, SERHL2, ULK1, OLIG3, ZNF646, SLC27A5, CEMIP2, U2AF1L4, B3GALT6, ABTB1, ZNF786, GSDMD, MPP1, SRRM3, WDR45, SCAP, DDB1, NIT1, UCKL1, TMEM101, ETFB, KIAA1755, NFKB1, GRIN3B, PLCB2, ANKRD61, SMUG1, TEAD2, GRINA, DBN1, DISP2, ZNF316, PARVB, SH3BP2, HAGHL, RNF44, CEMP1, CLCN7, EDEM2, KMT2B, TMCO6, FGFR1, RNF121, IFITM10, ANTXR1, GNB3, TMEM178A, STAB2, SLC5A2, ELAPOR1, CEACAM19, POFUT2, GLB1, CPLANE2, MEGF8, FMNL1, CCND3, NOL4L, FADS3, ZNF18, SERPINI1, APOBEC3D, ZNF384, INVS, TARBP1, TMEM171, IGFBPL1, BRF1, SPRN, EHMT2, MOSPD3, CAPN1, ASPHD1, TEX264, NALF2, USP21, RHBDD3, KIF3C, RGMB, WDR11, GATD1, TRIM46, ATP2C1, AFF2, ZFYVE27, KLHL21, CPSF4L, ATP1A1, GABRE, ABCB6, SLC23A2, SLC45A1, MSANTD2, A1BG, KCTD2, POLR3H, KIF13B, TSKU, GLYCTK, PLD2, TSNAXIP1, ATG4B, PPP1R26, CENPT, CTDSP2, TRIO, DGCR6L, KAT2A, GNRH1, SAMD10, TOM1L2, CHKA, HPS1, CSKMT, RUSF1, NDUFB11, ARHGAP33, ANAPC5, FHIP1A, IL17RC, GLT8D1, S1PR2, CYBC1, CAMSAP3, KAZALD1, PTPRU, DIP2A, MAPK12, VPS16, PLEKHG4, SPACA9, PTK7, NAA40, ANKRD13D, TTC38, CHST12, SEZ6, SFI1, UNKL, OGFOD2, ZNF524, AGAP6, SIRAL2, HSPA12A, TMEM9, TYK2, COG4, NXF1, NPC1, INSYN1, BAZ2A, LAMA5, LAT2, LMAN2L, NXN, FHIP2B, CLEC11A, ATOSB, ZNF865, DHRS4, NBPF8, HES4, SRRM5, IKBKB, VPS51, LPCAT3, MAPK7, ZNF580, ANTKMT, LTB4R2, CHD5, SLC12A9, GTF2IRD1, GIGYF1, CNTNAP1, CCDC74B, KCNK3, PSMB10, AGAP3, SLC26A6, LTBR, DIDO1, TNFRSF10C, TMEM259, NPR2, TMEM50B, ADARB1, BFSP1, NABP1, TMEM86B, ECI1, MAST1, SLC5A3, SNORC, APBB3, CDH4, CAMK2G, PLXNA3, DPP7, ANKFY1, FGFR4, L3HYPDH, SCN1B, ARFGAP1, ZNF783, CHPF2, KYAT1, PRICKLE3, PAX2, TECPR1, INPP5K, DHRS13, LRFN1, KLHL17, APBA2, PNN, OGFOD3, HECTD3, ERO1B, GK5, DNER, MCAM, WRAP73, POU3F1, CAPN10, PHKA1, ARHGEF40, HERC6, COL7A1, WDR6, PPT2, OSBPL7, PIDD1, PLD5, ZCCHC4, COG7, FAIM2, SLC38A12, ING5, ATCAY, TP53I13, CLN8, EIF2D, FGFRL1, METTL22, USF1, NAGLU, ITGA9, ISG15, HERC2, NPHP4, SERINC3, SMARCD2, ETHE1, SYMPK, IFI35, SCN8A, PPP6R2, KPTN, TEP1, OAF, MC1R, PPFIA3, SPG7, ABCA3, LTB4R, FASTK, CROCC, PCYT2, NAV2, CIITA, TK2, PNPLA6, GLG1, ADCY6, CARD19, CELSR1, TPGS1, CDAN1, SLC48A1, MRI1, COL26A1, TCIRG1, TMEM240, GGA3, NME3, TBC1D9B, TEX22, PHF8, FAM193A, NQO2, MSH5, SMG6, SLIT3, BICRA, POMT1, ADAMTS7, SACK1H, USP20, ZNF276, RECQL5, PGLS, DDX60L, SLC8A2, ZBTB3, KLHL25, TPRN, CALHM2, MIEF2, POMGNT2, SYT5, PLXNA1, DNAJC30, SLC16A13, ASPSCR1, SARDH, LY6G5B, GAB3, MXRA5, JAK3, PLXNB2, RNASEK, GPSM1, EXOC6B, CTRL, WLS, ABHD16A, NBEAL2, NPTX2, PDPK1, GMIP, STK11IP, PRSS53, FAM151A, SLC25A20, BBLN, XYLT2, EXD2, DAB2IP, CD276, CBARP, STRIP1, LY6G5C, IL6R, RING1, SLC75A1, DMKN, CNOT12, ADCK5, COL11A2, DGAT1, SELENOO, PRCD, CPNE1, TGM1, P4HTM, TESK1, KRABD3, TSLIG3C, RAB4B, PDXDC1, POMT2, KCNA2, TUBB2A, NPDC1, ZNF324, CSMD2, ZNF696, PLPPR2, NBPF15, CDH11, RBCK1, RAB24, RGL2, MAP3K6, CD72, SUPT6H, RHBDF1, USP19, MAP2K7, KRABD4, SFXN4, VARS2, CNPPD1, WDR90, UBE3B, HLA-E, UNCX, STAT5B, SHROOM4, MCM3AP, SAMD4B, SLC45A4, APLP1, SCAMP2, LARGE1, CYTH3, TAFAZZIN, MMP24, FHIP1B, TMCC2, RETSAT, ADAT3, TNS2, SGSH, HSD17B1, HYKK, TEPSIN, PPP2R5B, COL6A1, JPH4, STING1, HLA-DMA, S100A1, ZNF575, TMCO4, WDR73, CAMTA2, PI4KB, CCDC93, ANKHD1-EIF4EBP3, FKBP10, CDH24, EDEM3, CISH, CHMP4A, NUCB1, GPHRB, LRCH4, DMAP1, RANBP10, ATG2A, SMO, HIF1AN, GNS, ABHD17A, APBB1, SPARC, LMTK3, MTMR11, TTYH3, DECR2, TOP3B, SLC12A4, ACACA, TPPP, TBX19, FBXO24, STOML1, NAT14, PLCG1, NLRC4, ZACN, ZSWIM9, CTSD, TAF6L, ROGDI, GOT1, S1PR3, CORT, BARX2, TOR2A, ASTN2, EXTL3, TM9SF4, CHRNA4, ESRRA, GORASP1, EFEMP2, CORO7-PAM16, ZNF44, ORAI1, DLG5, SLC39A13, TNRC18, RFNG, UNC13A, RHOT2, MRPS5, GDNF, CYGB, PELI3, ULK3, ZNF761, DNAJC1, SHISA3, ZDHHC9, KANK2, TMEM185A, PEX10, KRTCAP3, SPPL3, TAF1, AMH, NDUFS7, AARSD1, PLEKHG2
Column: elife-76649-supp1.xlsx-10_FILT-0_2-cluster-2-gene_name

Genes (850): ALDOC, CCDC90B, STK26, GGPS1, TMEM116, DNAJB7, MRPS21, TMEM167A, CXCR4, ZBTB33, TBC1D23, ZNF609, COX20, C21orf91, MAGI3, HOXB7, AGGF1, HSPA4L, RAB40A, THAP9, WASHC3, MAP3K7, RNF11, P4HA1, MSL2, DCTN6, UBXN4, UBE2B, GSK3B, SIKE1, LYRM2, PURA, FGFBP2, RAP1A, TAB3, RAB6A, RND3, VPS36, ZNF654, TIMM9, ULK2, RNF2, ZNF260, PCM1, ZNF600, STXBP6, FBXO11, ARB2A, ZCRB1, BCL2L13, PWWP3B, DLGAP1, CLPX, WWP1, FGFBP3, TERF1, ZNG1E, PNPLA8, UFL1, ZCCHC7, DMXL1, ZNF124, CERKL, RNF111, ZC3H13, EDF1, TRMT10A, KMT2E, CCDC112, HSD17B12, FRS2, FOXO3, IREB2, SREK1IP1, FAM81A, ZNF813, ZNF892, STX12, ACTR6, RAB28, RPS12, GNG10, ARF5, CETN2, MEIOC, MICU2, PMS2, STEAP2, APOLD1, MRPS33, BAIAP3, SYF2, ZNF277, FSTL5, MIB1, FOXN3, HDDC2, SHC4, SLMAP, RIPK2, CACUL1, NCOA3, FYTTD1, LAMTOR3, TAF11, MYT1L, OARD1, TBK1, ZNF92, BTBD1, HNRNPA1, CDK8, MYH15, CEP63, ASXL2, ZNF543, CNST, FKTN, HNRNPH2, RPL35, SCN9A, RFX7, TRMT1L, HS2ST1, SLC36A4, FRA10AC1, PRKRA, N4BP2, FRMD4B, LIPT2, ZNF184, TCEAL3, MIER1, LARP7, ZNF620, WNT16, SCYL2, MINPP1, EDRF1, FOXP2, THOC1, BBS10, SEPTIN3, BICD1, AKTIP, CAMK2D, GLT1D1, UBE2E1, FGFR1OP2, MGA, NSD3, CHN1, WASL, MBNL2, MMD, RGS20, CFAP20DC, PRKAR2B, TAB2, ANKRD37, AGBL5, RAPGEF2, PYGO1, ATP5F1E, PDK1, CCDC181, RICTOR, CASP6, FNDC3A, EIF4E3, MOSPD2, IL32, RPL38, TWSG1, CDC42SE2, PET100, PTER, MRFAP1L1, SPOCK3, NUDCD2, LIAT1, TMEM97, SH3KBP1, TLE5, YOD1, DNAAF4, ADAMTS3, ANKMY2, TRMT5, CHORDC1, RYK, PTBP2, ZNF595, KBTBD6, OSTC, NUDT11, KIAA1143, CCDC122, ARIH1, PRKACB, DYRK2, ITGA1, CCNI, BMI1, SRPK2, ZBTB43, BTF3, CAPN7, TIFA, SDHAF3, NKAPD1, NKIRAS1, TMEFF1, GNAQ, IQGAP2, UMAD1, SUCLG2, IFT38, PANK3, UBE2D3, LMO4, HDIP1, ZNF660, EIF3H, RAB20, SPG21, CEBPZOS, CREB1, MEGF9, ZCCHC2, RPL14, TPD52, PKIB, WDR38, KLF11, POLK, POLR2M, AASDHPPT, CXXC4, LNX2, RPLP2, YTHDF3, ZMYM5, H3-3A, MRPL50, BET1, BNIP3L, RAB11A, RAB22A, MICU3, ZNF829, KLF4, RAB39B, ZNF441, RBM7, GCC2, LTAP1, TASP1, FANCF, MXRA7, PIGB, FOXJ3, SUB1, AGTPBP1, PUDP, RB1, ARL4C, CFAP97, PTGR2, YAE1, CEP57, SNX3, SERAC1, NLGN4Y, PHF14, TSG101, METTL14, ZNF782, MED31, TCEANC2, UPRT, COX17, SLCO5A1, SCML1, SMIM10L1, SMAP1, LRRIQ1, RADX, STMP1, GRIA1, PIN4, KLHL4, SPART, VGLL3, NAP1L1, RHOB, ZNF148, GCOM1, THUMPD2, LYSMD3, FAM76B, FAM89A, CNN1, MRPL30, RDH14, RNF113A, LCA5, CAAP1, TBC1D14, ZNF45, IFT88, ZNF37A, ZNF483, RPL23A, TTC32, ZNF614, FEM1B, CRYZL1, PLCB1, NIPBL, GORAB, LRRC49, MTR, CCDC43, RPS10-NUDT3, ZNF256, PPM1B, WDR17, TDRD3, ZNF770, IMPACT, VAMP4, USPL1, ABHD13, ZNF564, NDUFV3, TRIM2, ANKRD45, ICE2, ZNF721, CIBAR1, ORC4, AZI2, WASF1, LRRC23, PIGF, PAPOLG, MYOCD, CHMP2A, UQCRH, ABITRAM, DIXDC1, STMN1, AKAP19, DNM3, ABHD17C, NREP, DBNDD2, RBSN, RPS6KB1, MARCHF7, SH3GLB1, PPIL6, PUS10, SLC6A5, WDR48, B3GAT2, TAF9B, RIMOC1, IKZF5, PABIR1, MTMR7, RSF1, THAP8, CCN3, DPH6, ZNF680, TADA1, DCUN1D4, CYB561, ARL14EP, RABEP1, RYBP, ZNF17, CASP3, RCBTB1, CYRIB, ZNF830, KCTD1, CEP97, CD164, EXTL2, SLC30A9, STON2, CTPS2, RAB18, TGIF2, CCDC88A, ZFP1, ATP11B, ATL1, BCLAF1, PPP1R2, USP8, SYTL2, PHLPP1, IFT70B, ZRANB1, ZBTB1, PSMD10, ARL5B, ZNF607, BMPR1B, PPP4R2, RBM12B, SLC12A7, OTUD4, DNAJC25-GNG10, SAR1A, IL18R1, NAP1L5, TBCA, WAC, METAP2, RAP1GAP, RAB11FIP4, AGAP1, DNAAF11, RNLS, MKLN1, PTCD3, SPR, ZNF675, AGBL3, ZBTB6, NBEAL1, NCAM2, PUM2, CARMIL1, LACTB, REST, TAOK1, C8orf88, UFM1, COA6, ERCC4, PSIP1, CRADD, ZBTB5, SAXO6, NDFIP2, TXNL1, TFCP2, PDE4B, PJA2, ADO, COPS2, NCOA4, ARL3, PTAR1, UQCRHL, NCK1, IFT70A, ATP5MF, ZCCHC10, COA4, LYRM4, PDE8A, ZNF701, MOCS2, ATP5PF, ARID4B, PNMA6A, MAP3K13, IPMK, CCNJ, VEZF1, LRRC37B, VPS50, WASHC4, G0S2, TSLIG2, TRIM33, FAM220A, RAD17, ISCU, RPS16, TRMT11, CLVS1, LYRM7, PKNOX2, PIGC, YTHDC1, AFG1L, ACSBG1, MFAP1, ZNF426, PIH1D2, SHOC2, SDCCAG8, DCTN4, RNF7, ADAT2, RIMS3, ZNF816, EIF3M, GPRASP3, METTL15, PNPLA4, SLC25A30, THAP6, SPTSSA, ATP5F1C, DUSP10, INO80D, DCUN1D1, MINDY3, SCAF11, OSCP1, SLC35F1, FGF11, YBX1, PARD6G, METTL9, ACKR4, NUBPL, TASOR, ZBTB44, TBC1D19, TBL1XR1, GULP1, RAB3C, DCP2, RBIS, ATPAF1, NDUFAF4, DNAH14, E2F5, CSDE1, KTN1, MRPS30, PPP4R3B, ING3, AEBP2, TOMM20, NFYB, PEX13, GABPA, RUNDC3B, ZFX, KDM1B, DUSP6, MITD1, LIPT1, MATR3, TRAPPC2B, TZMP1, DKK2, KIFAP3, RAB10, LAMTOR5, AP5M1, GYPC, ARID5B, XPO4, ENHO, RBM26, ZNF28, TUBD1, RLF, NKIRAS2, CLN5, RND2, TRPA1, ANKRD49, CIRSR, STX8, RBMXL1, DRC10, ANKRD13C, ZDHHC2, SMC6, NIPSNAP1, SMAD5, ZC4H2, ATP6V1G1, TRIM37, SNRNP48, HOXC9, RSBN1, PAIP2, PCDH9, NCBP2, PIP4K2A, RHOT1, CAMK2N1, ZNF100, ZNF684, ARL5A, ZNF649, FMR1, USP6NL, PCF11, DNAJC24, RBBP4, ZNF451, YES1, SPPL2A, KGD4, TULP3, CFAP36, TMEM263, DNAL1, HSPA2, PRRC1, CMC4, CDK5R1, SMIM8, ANKRD50, UBE2D1, TANK, RPL8, SUCLG1, CDK13, ARHGAP5, FBXO27, DNAI4, COG5, GNG11, ISCA1, RBAK, RPS6KC1, EXOC2, SP3, PNRC2, TRUB1, RAB11FIP2, NDUFAF7, ZNF681, FCHO2, APOOL, SNAI1, TM6SF1, EID1, PPP3CB, ZSCAN12, GTPBP8, CD58, KBTBD3, ZNF487, FUNDC1, COMMD1, COX7A2L, TTC33, OST4, PGD, VPS37A, CNOT2, MTERF1, MXD1, EMSY, SP4, COX7A2, SYT11, C3orf38, AMER1, RPL24, STRN3, SLC25A46, SH2D7, BHLHE41, SLC1A2, ZNF43, PRTG, COMMD10, MRPS18C, TMED7, ZNF460, PPP1CC, DEMA1, STN1, SAMD15, GOLGA5, ZNF597, MED21, UFSP2, RBM18, MBNL3, EFR3A, FAM133B, RAB8B, PDIK1L, NF1, CCDC117, SMARCE1, MTCP1, CCDC66, PIK3C2A, SRP9, FIS1, C17orf58, RWDD2B, MBIP, RPS10, ZNF14, CAMK4, TSHZ3, ZNF292, RPLP0, NUDT3, IKZF2, PMPCB, PCBD1, LNPK, PRP4K, GPBP1L1, BBX, SLC71A1, RASA2, TSNARE1, IMMP1L, AP1AR, ANKIB1, IDI1, ZNF480, LEF1, ZMYM1, EGLN1, NHLRC2, ANGEL2, GPBP1, FGF12, ASIC2, TIMM8B, SUCLA2, CP, FAM241A, EPB41L5, NDUFB4, ETAA1, FAM117B, LCOR, HSDL2, TJP1, NEK1, GPALPP1, ZFR, BBS12, MALSU1, ST13, ZNF821, ZFP82, PFDN4, TENT2, BTF3L4, TYW5, PAX7, CCDC184, CCDC91, ATP5MK, PRTFDC1, BIRC2, NDUFC1, UBR1, BRMS1L, ZNF485, SMIM30, USP45, PLEKHA5, PPIG, ARID2, MAP4K3, ARL6, TMEM230, RPRD2, SPICE1, PCNX4, NKAIN1, COMMD2, ZNF644, RIT1, TAF7, VPS26C, BRINP2, HNRNPA1L3, CDYL, KIF3A, ARL8A, NCOA6, PPP1R7, COX15, SDHD, TMEM45A, XIAP, NKX6-2, TMEM14A, RPL19, MAP7, GTF2H5, RSBN1L, INSIG2, PHF6, ZFAND1, SNRNP27, BTAF1, TUT7, METTL6, OLA1, RASIP1, VCF2, TEX15, FOXN2, IFIT5, EVI5, TINAGL1, CCDC73, FAHD1, SRP14, EPS15, L1TD1, RHOQ, HOXA9, ZNF664, SPAG17, HIVEP2, DHX40, MYNN, MCMDC2, BLOC1S5, NAA30, NDUFA7, TEX9, ZNF230, IRAK1BP1, R3HDM1, ZNG1A, SENP6, NSA2, RPS5, CCSER2, TRPM7, RPL36, ZNF569, LYPLAL1, TRIR, ZNF138, DNAJC15, GMCL1, FEM1C, DDHD1
Column: elife-76649-supp1.xlsx-11_FILT-0_2-cluster-3-ensembl

Genes (851): TSHZ3, ZNF124, RAP1A, AGAP1, ABHD17C, CAAP1, PDK1, ANGEL2, PSMD10, IMPACT, MICU3, VPS26C, RLF, ZMYM5, CMC4, PAX7, ZNF441, FANCF, PUS10, CCNJ, FOXP2, E2F5, CCN3, TERF1, MEIOC, SAR1A, ARF5, ASXL2, CYB561, UBE2E1, EIF3M, NCOA3, SYTL2, NREP, RPS10, PIGC, LNPK, ZNG1A, RYK, NFYB, NUDT11, COX17, LRRC49, RSF1, RBBP4, MRPS33, MAP7, ENHO, USP45, PTAR1, RBSN, RAB22A, GTF2H5, ZNF595, THOC1, ZNF543, ANKRD45, TMEM45A, GNAQ, ZCCHC7, DNAH14, TRUB1, BLOC1S5, RHOT1, DCUN1D4, DRC10, RPL8, SMIM8, UBE2B, ZNF485, RAB10, ZNF564, SRP14, RAB20, CFAP20DC, PPP4R2, SLC25A30, METTL14, TMED7, NKAPD1, CCDC73, CIRSR, CDYL, ZNF600, TRMT1L, TUBD1, MAP4K3, MTMR7, NCOA4, GYPC, CCDC122, PDE4B, HOXB7, PGD, N4BP2, STON2, LYRM7, PPP1R7, YOD1, DCUN1D1, ETAA1, CHORDC1, ZBTB1, COA4, PDE8A, TRIM2, PRKAR2B, LNX2, BBS12, EPS15, NDUFA7, STXBP6, EXTL2, PURA, EDF1, COX7A2L, CASP6, LIPT1, CCSER2, NDFIP2, IKZF2, PANK3, TZMP1, PCNX4, YES1, ARL14EP, ZNF721, HNRNPA1, SNAI1, ING3, ACKR4, BMPR1B, GGPS1, USP8, EGLN1, SLMAP, OSTC, PPP1R2, DYRK2, IFIT5, MBNL2, TM6SF1, TIMM9, CP, FRMD4B, BBX, KIFAP3, MOSPD2, GORAB, STN1, CFAP97, TPD52, ZNF829, RIMS3, GULP1, C3orf38, RAB8B, MSL2, CEP57, STX8, CDK13, ATL1, CXCR4, P4HA1, NCAM2, BBS10, ZMYM1, BTAF1, SMARCE1, SLC1A2, UFM1, ARL4C, AGBL3, PABIR1, TBC1D14, PNMA6A, ANKIB1, VPS50, ZNF230, SP4, ZNF43, MARCHF7, IL32, HSDL2, PPP4R3B, UBE2D3, TMEM14A, SLC12A7, KTN1, LMO4, HDDC2, PET100, BTF3, NKAIN1, PIGF, RND2, FYTTD1, SLC71A1, ZFR, FAM133B, PIGB, APOLD1, ZFAND1, NSD3, SPART, ZNF701, RAB3C, MBNL3, FAM241A, ZC4H2, ZNF644, PMS2, GABPA, ZCCHC2, TSLIG2, BHLHE41, ZNF680, ATP5MF, ATP5PF, LRRC37B, ADO, PMPCB, CCDC88A, LAMTOR3, MED31, GPALPP1, AEBP2, AMER1, TDRD3, TINAGL1, PAPOLG, CDK8, USP6NL, BAIAP3, RDH14, TGIF2, MFAP1, FGFBP3, PKNOX2, GNG10, OARD1, SRP9, RNF2, MAP3K7, PNPLA8, SERAC1, TBL1XR1, DBNDD2, CREB1, TFCP2, ZNF37A, ZNF487, TBC1D23, H3-3A, USPL1, RPL36, DNAJB7, DNAL1, RAB28, SDHAF3, FBXO27, CEBPZOS, TXNL1, UBE2D1, RAB11FIP2, IPMK, KMT2E, LRRC23, PWWP3B, YTHDF3, LACTB, METTL9, TRPA1, LARP7, ZNF292, SPICE1, EID1, ACTR6, L1TD1, NKIRAS2, TJP1, EXOC2, VCF2, ZNF821, ERCC4, PPP3CB, TTC32, IFT70A, CCDC117, C8orf88, PAIP2, TTC33, HOXC9, COMMD1, MBIP, NAP1L1, LCA5, NAP1L5, FIS1, LIAT1, PTBP2, MIB1, ATP11B, PHLPP1, XPO4, DCTN6, ARID2, CD58, ZNF609, MITD1, RBMXL1, CCNI, ZNF483, NDUFB4, AKTIP, RAB6A, IL18R1, MTCP1, IFT38, CERKL, DNAJC24, CEP97, ADAMTS3, ITGA1, POLR2M, PRKACB, CACUL1, LIPT2, PCF11, RPL19, MYT1L, B3GAT2, UQCRHL, SUCLG2, APOOL, TIMM8B, WDR38, VPS37A, ANKRD49, GRIA1, CLPX, ZNF620, MICU2, RHOQ, RIT1, TAF11, THAP9, TRMT10A, RNF111, CARMIL1, LTAP1, IMMP1L, FAHD1, TAB3, YTHDC1, WAC, TENT2, ANKRD37, RPLP2, KGD4, PYGO1, DCTN4, PTGR2, BNIP3L, NUDT3, DNAAF4, ZNF480, MGA, STX12, SPTSSA, RCBTB1, MCMDC2, METTL15, PLCB1, SUCLA2, SHC4, PLEKHA5, HSPA4L, STMN1, TRPM7, TADA1, PPIG, BTBD1, IQGAP2, COMMD10, IFT88, AGBL5, G0S2, SMAD5, COPS2, UBXN4, TAF9B, MRPL50, FAM220A, TCEAL3, BRINP2, ZNF460, DNAAF11, INSIG2, RBM26, NDUFC1, MRFAP1L1, SPPL2A, ATP5MK, ZNG1E, CCDC91, THAP6, TCEANC2, POLK, TRIM37, MRPS30, YAE1, RPL35, SNRNP48, SH2D7, RPS16, NDUFAF7, ALDOC, METTL6, PRP4K, RPRD2, VPS36, CASP3, RIPK2, TANK, COX7A2, COMMD2, HOXA9, PHF14, OLA1, CD164, SRPK2, RPS12, ZNF92, XIAP, CTPS2, BET1, DNM3, MRPL30, ZBTB44, STMP1, BTF3L4, PUDP, MYNN, GMCL1, NCOA6, BICD1, ZNF830, WASL, NKX6-2, RIMOC1, HSPA2, RPS10-NUDT3, PTER, MAGI3, FMR1, DCP2, PPM1B, SEPTIN3, EIF3H, CIBAR1, PARD6G, NEK1, PNRC2, MXRA7, RSBN1L, RPL14, TWSG1, ARID5B, RPS6KC1, OSCP1, NCK1, TEX15, WNT16, GPBP1L1, CRADD, ABITRAM, HS2ST1, ZNF654, HNRNPH2, CETN2, TAF7, COG5, ZFP1, CEP63, MED21, ZCRB1, FCHO2, SLCO5A1, ZNF675, TRMT11, SAXO6, FGFR1OP2, SDHD, TRAPPC2B, ARL8A, RYBP, SLC36A4, EDRF1, ATP5F1C, TAB2, ZNF664, C21orf91, MRPS21, SYT11, RPLP0, RBM18, MXD1, NUBPL, DNAI4, LYPLAL1, SOD2, TUT7, MTERF1, FEM1B, FNDC3A, DNAJC15, RB1, FGF11, ATP6V1G1, CAPN7, NDUFV3, NCBP2, GCOM1, FGFBP2, RAB11FIP4, TEX9, CCDC181, COX15, ZNF277, EFR3A, ZNF813, RNF113A, SMAP1, KCTD1, ARID4B, SPOCK3, ANKRD13C, SLC6A5, MALSU1, PSIP1, CAMK2D, PCM1, PRKRA, RNF7, LYRM4, ADAT2, EMSY, TSG101, SP3, GNG11, WWP1, RADX, PFDN4, ZNF681, ZSCAN12, CAMK2N1, AFG1L, GPBP1, TBC1D19, ULK2, TMEM230, TMEM116, KLF11, PHF6, KBTBD3, COA6, AKAP19, ZBTB43, RAD17, ZRANB1, CCDC43, RFX7, SREK1IP1, ATP5F1E, KIAA1143, FRS2, SHOC2, DUSP6, SCML1, BIRC2, SYF2, SPAG17, CCDC184, NIPSNAP1, DMXL1, INO80D, FBXO11, DHX40, MRPS18C, UQCRH, CCDC66, ZNF45, TULP3, TIFA, DKK2, ZC3H13, ZNF451, ZNF17, IREB2, LEF1, WDR48, SLC25A46, PUM2, SUB1, RAPGEF2, YBX1, AZI2, HDIP1, RAB11A, LAMTOR5, SENP6, ZNF684, PDIK1L, ZNF148, BRMS1L, MATR3, DNAJC25-GNG10, TMEM263, CDK5R1, VEZF1, SPR, MYH15, R3HDM1, ACSBG1, ZNF816, MAP3K13, ZBTB33, ZNF649, PNPLA4, CLVS1, ARL5B, RBIS, WASF1, PKIB, LCOR, SLC35F1, EIF4E3, NUDCD2, ARHGAP5, FAM76B, TMEM97, HNRNPA1L3, ASIC2, RAB40A, IRAK1BP1, UBR1, DLGAP1, ZNF184, TRIR, RGS20, PRTFDC1, UMAD1, COX20, CAMK4, LYSMD3, CNN1, KLHL4, CFAP36, FOXO3, FRA10AC1, STK26, FGF12, OTUD4, GLT1D1, LRRIQ1, FUNDC1, ATPAF1, ZNF770, SDCCAG8, PPIL6, PRRC1, MEGF9, NLGN4Y, MMD, STEAP2, ZNF614, PJA2, MIER1, NBEAL1, RHOB, THUMPD2, WASHC4, PIN4, FKTN, KLF4, TLE5, WASHC3, ZNF569, PPP1CC, RPS6KB1, TSNARE1, SMIM10L1, PIK3C2A, NKIRAS1, EPB41L5, ZNF28, GSK3B, MKLN1, LYRM2, BCL2L13, TASOR, FOXN3, KIF3A, OST4, RICTOR, TMEFF1, C17orf58, CLN5, STRN3, MOCS2, RASIP1, VGLL3, GOLGA5, ANKMY2, CHN1, AP1AR, RASA2, TMEM167A, SNRNP27, IDI1, CDC42SE2, UFSP2, BMI1, RUNDC3B, ZNF597, AGTPBP1, SMC6, ZNF607, NDUFAF4, RBM7, GCC2, KLHL23, DEMA1, ZFX, SCYL2, GPRASP3, AASDHPPT, MYOCD, CNOT2, ST13, SCN9A, ZNF660, RAB39B, UFL1, ARB2A, RSBN1, TOMM20, FSTL5, SLC30A9, DPH6, NAA30, PIH1D2, ZFP82, FEM1C, SPG21, RPL38, CCDC112, PIP4K2A, THAP8, REST, FOXN2, CHMP2A, MINPP1, TRIM33, RNLS, ZNF100, NSA2, ABHD13, PRTG, RBAK, AGGF1, NIPBL, CSDE1, DUSP10, VAMP4, METAP2, TASP1, WDR17, RPL24, ZDHHC2, NHLRC2, KBTBD6, CCDC90B, SAMD15, ZNF260, ZBTB5, ZNF256, GTPBP8, SH3KBP1, ZBTB6, IKZF5, TBCA, ARL6, BCLAF1, RWDD2B, TRMT5, TYW5, SCAF11, TAOK1, DIXDC1, UPRT, ARIH1, PCDH9, RPL23A, AP5M1, HIVEP2, RAP1GAP, ISCU, RAB18, TBK1, RNF11, ANKRD50, ORC4, CYRIB, SMIM30, KDM1B, ZNF782, CRYZL1, HSD17B12, SNX3, FAM89A, DDHD1, RPS5, CNST, ZCCHC10, MINDY3, ZNF14, ARL5A, PEX13, FAM81A, NF1, ARMCX5-GPRASP2, SUCLG1, RND3, PCBD1, ICE2, EVI5, CXXC4, ZNF138, RBM12B, ARL3, ZNF426, FOXJ3, ISCA1, SIKE1, PTCD3, SH3GLB1, MTR, FAM117B, RABEP1
Column: elife-76649-supp1.xlsx-11_FILT-0_2-cluster-3-gene_name

Genes (1303): SBF2, PP2D1, TGM2, LYN, MLF2, NTAN1, FAM86B1, TMEM200C, FSAF1, MTREX, LIAS, EIF2S3, FNIP1, PDZD11, SGMS1, LAMTOR2, CIART, TAF1D, HIKESHI, KLHL8, TNPO1, DACT1, ZNF232, ZNF718, CNN3, UBE2G1, ZNF726, ERGIC2, SETD3, DYNLT3, CYCS, SNIP1, CENPC, PIGBOS1, HILPDA, RAD21, TNFRSF11B, CREM, LCA5L, ARFIP1, DIABLO, RAB9A, PFN2, FBXO3, IL6ST, NUDT6, WDR31, NDUFS1, DSTN, PPP1R12A, UXT, RBMX, GXYLT1, IDE, ATXN7L3B, SMIM14, SNAP29, GABRA5, USP37, DNAJC7, DPCD, GID8, ATXN10, LIX1L, LSM12, MPHOSPH10, SIX4, RSL1D1, BROX, ACAP2, HELB, MRPS11, INTS13, UQCRFS1, SLC19A2, U2SURP, RPP14, EXOC8, VAMP7, CCP110, PLPBP, CAPRIN1, MIMS1, ZNF827, LSM5, SELENOF, TXNDC9, PTPN11, ATP5PB, THAP1, RNF8, USP38, NDUFS6, RPL36AL, IFT54, STAMBP, IER3IP1, SIAH1, TOP2B, BAG2, STAU1, SUMO3, MAPK8, TEAD1, GLRX, PTPRQ, SEC11A, SPATA1, ELOC, UBE2J1, CTCF, HNRNPDL, VBP1, B4GALT6, UBE3A, DDX6, UBXN1, NEDD8, HNRNPR, GANC, ARL6IP6, SINHCAF, GNG5, ROCK2, GNPDA2, SFR1, ANAPC13, TIPRL, DYNLT2B, MPHOSPH6, MLF1, TAF9, FANCE, TPMT, ZNF22, DCAF16, MSC, HSD17B7, MTX2, LYRM1, HEBP2, ATP6V0E2, MARCHF8, HNRNPLL, C1orf52, YY1, LIG4, NFATC3, PDE12, MAP3K2, SYT4, HOOK3, CREBL2, TMEM68, MEIS2, SDHAF2, SNX10, SOD1, PHACTR2, MYO6, NR4A1, LBR, PKP4, FBXL20, SUPT3H, BRD7, CRIPT, QRSL1, OXTR, USP12, INSYN2A, MRPL19, NSUN7, NXT2, PDE6D, LARS1, ERI2, DCAF12, GRIP1, ZBTB14, STRBP, RNF39, FAIM, RABIF, TDG, GCA, AGFG1, CBR4, UBE2N, WDFY1, SORD, NSDHL, CAMSAP2, ODF2L, MRPS9, CDK17, TP53RK, TRIM6, MPV17L, MMP16, CARNMT1, POLR2K, CEP120, TAFA5, NOTCH4, FBXO28, MRPS22, SYPL1, MAP3K20, MAP2K1, PPP2R2D, MTMR9, RSL24D1, CHMP2B, ZFP91, GPR85, IMPA1, LMO2, DCP1A, RNF38, AKR1B1, LAYN, SLC12A8, KIAA1191, AP3S1, MRPL34, AP3M1, YWHAZ, SF3B6, NEK4, MAP1LC3B, CDC40, CPNE8, PAPOLA, AGPAT5, MTPAP, POLR2B, ALDH9A1, ZNF596, QSER1, MRPL32, MARCKS, SEC24B, TGFB2, FBXO21, TCF7L1, TTC1, RCN2, ARK2N, PHF3, CDK2AP1, EIF2AK1, MAX, COX10, ARMC1, DNAJC2, ZNF134, FAM20B, MTIF2, GABPB1, UBE2V2, RNF157, DDX50, TFAM, HOPX, MIF, CEP44, LACTB2, TSPYL4, PPTC7, ASB14, AMER2, TOPORS, THUMPD3, SMC5, FGF5, BCL3, GTF3A, PTPDC1, RLIM, DNAJC8, OBI1, HNRNPH3, CTDSPL2, PEX19, CBX1, OSBPL11, RBAK-RBAKDN, IL20RB, HPF1, YTHDC2, MMADHC, YWHAG, GAREM2, ALKBH5, ID2, UTP11, DDI2, ATP6V1C1, PPP1R15B, CHCHD1, RFC1, NONO, CCDC6, BRIP1, C18orf21, SNX6, NUFIP2, DNAAF10, VCPIP1, HSPB1, DCPH1, ENAH, EAPP, RPE, DLG1, COX18, FAM204A, LRRC57, PPA2, EAF2, CLINT1, CHMP4B, TTC21B, SMIM10, UACA, GTPBP10, SUMO1, AP1S2, MRPL36, NUCKS1, FBXO45, CNKSR2, ACER3, ZNF507, CDKN2B, TFG, GDAP1L1, CUL3, EEIG2, ZNF71, URI1, UBQLN2, POC1B-GALNT4, COQ5, INTS12, STX11, ZZZ3, AP3B1, HIC2, GTF2A2, ING1, PHTF2, DARS1, TRAM1, PPIL4, HMGN1, ZNF362, DCAF7, XPOT, TCEA1, HACE1, PMF1-BGLAP, DNAJA2, SNX2, PRKAG2, FKBP1B, ATF3, ERCC8, KCNIP4, LARP4, EHHADH, TERF2, RANBP6, ZNF736, POC1B, MAPK1IP1L, NT5M, ANKUB1, PPP6C, SRSF3, ZDHHC3, AKIRIN1, ZNF639, EBAG9, CNTLN, ZFP69B, PLAGL2, CYB5B, CWC15, TMSB15A, MNS1, GRSF1, GOLGA7, RABL3, CCNY, GLRX5, SCAF8, PBRM1, C10orf88, KRR1, PDCD6IP, TOMM70, JPT1, FANCL, CITED2, IFNAR1, ATP5MG, SLC7A14, RIBC2, UBE2K, ARHGEF38, RALB, PPID, TMA7, PPP6R3, METTL18, ZNF519, MED14, FEZ2, GNAL, WDR89, ICAM1, CCDC138, TATDN1, RAB23, CUL4B, PRR3, TRIM8, CBLL1, SUGT1, TMF1, SMG7, DTD2, ALKBH8, CNEP1R1, FHIP2A, SMCHD1, SOCS2, COPS4, RARS2, CTBS, HLF, CCNC, ITGA4, SLC25A51, ZNF706, CALM3, ESF1, CNBP, TRIB2, RALA, ZNF682, BNIP2, RALBP1, TTC7B, MEX3C, GNAZ, HPCAL1, LSM14A, SPCS2, ATPSCKMT, WNT5A, PEBP1, MIX23, BAG4, RNMT, RAB5A, LIN7A, NPTX1, BBS5, GPR157, EEF1B2, NBN, COPS5, SMIM15, SLC30A7, NAF1, DUSP11, TXNDC12, VTI1B, TMA16, VAPA, RNF14, PBX3, SPOP, ZNF525, CAB39, YBX3, RGS17, ABCD3, TYW2, HSDL1, NRAS, SPOPL, MORN4, SUZ12, CD2AP, ALDH3A2, BTBD7, VPS29, TRAPPC13, MTF1, BMPR2, OSBPL9, CHCHD3, DYRK3, XTBD1, NFXL1, RNF139, RAB27B, SMN1, SGTA, CRLF3, RBM8A, ACAT2, AMMECR1, CHMP1B, HLTF, TMEM69, SAP18, CBX5, USP3, UHMK1, HK2, ADH5, SLC16A9, LSM11, CCDC7, LMCD1, MAP9, SPRTN, SLAIN2, AGPS, YAP1, ANO4, GATA3, SEPTIN2, CMAS, KRT19, DIMT1, FBXO22, ASXL3, C2orf76, TMEM123, BLOC1S6, EIF2AK2, ARRDC3, CCZ1, RWDD4, IFT52, STAG2, AGMO, MRPL1, INTS8, SEMA3A, UBE2V1, AIMP1, SUPT20H, IPO7, CDC27, G3BP1, ZDHHC20, RTKN2, SGPP1, TRDMT1, NFYC, RTN3, ZNF326, RIOK2, ITCH, GPR27, PCLO, LRRCC1, DNM1L, LRRC40, DUSP3, GOLT1B, PTP4A2, WDR47, COX16, SYNJ2BP-COX16, PDCL, NEK6, ZNF207, NOB1, UBE2D4, SKP2, SOWAHC, CFAP298-TCP10L, CDC7, ATP6V1A, PPHLN1, PTCD2, CXXC5, DEK, ZNF486, SARNP, YTHDF2, TRIM44, GALNT1, KAT6A, ROCK1, RPAP3, SNURF, SUPT4H1, TRIAP1, CPSF6, SKA2, VTI1A, ATP6V1D, RABGAP1L, BLTP3B, PTPN2, TAF12, NDUFS5, BASP1, SERBP1, MRPL35, TSR2, CDNF, VPS4B, PDLIM5, RBM34, MRPS28, TMED5, PFKFB4, PAPSS1, SELENOT, TMEM70, ZDHHC6, TAF4, DCAF17, SAV1, KLHL7, PAX3, LYPD1, ZNF430, PSMC6, MED20, HADH, LRRC34, CDC23, UEVLD, C14orf119, ZNF23, GPR137B, ADNP, ABRAXAS2, ZC3H15, LSM3, C8orf48, HINT1, NR1D2, NR1D1, GTF2H1, MAN2A1, APEX1, SFMBT2, TMEM60, ELAC1, RCHY1, SLC35A3, NPM1, COMMD8, EIF3J, RO60, PRELID2, RNFT1, DNAH11, PAQR3, NUP42, IL33R, LNP1, DYNLRB1, FAM32A, PRORP, RPS15, SCOC, RIN2, ZNF488, TRMT61B, UBLCP1, PDGFA, PI4K2B, CCDC82, MEMO1, ANKRD40, ZNF714, ISY1-RAB43, PEDS1-UBE2V1, MAP2K4, THYN1, PDRG1, CYP7B1, PCNP, GALK2, ALG10, CASP8AP2, MAP4K5, ABHD3, CTBP2, MEDAG, PABIR2, ELOVL6, SNRPN, RAB1A, PIP4P2, CROT, TRA2A, VAMP3, ZFAND4, DOK6, DYRK4, QDPR, CNOT7, DNAJB4, CISD1, PDE10A, INIP, TERF2IP, CEP15, ARMC10, FANCM, HSBP1, RNF149, FBXW11, STOM, C4orf46, BBS7, TXNL4A, ZNHIT3, STX2, DAZAP2, LEO1, GAS2L3, DPM1, KCTD18, NECTIN3, NSMCE2, SACM1L, FUT8, ARPIN, CD109, NPAT, GLO1, ANXA4, SYAP1, TENT5A, SDAD1, TBL1X, VAT1L, PUS3, GOLPH3, SPRED1, CBFB, HAUS3, CCAR1, MKKS, ERBIN, PDLIM3, RAB38, BMP6, TMED10, G2E3, EIF3C, PRIMPOL, ZNF77, TCERG1, NBDY, ANP32A, ZNF766, TNIP1, DICER1, DHX29, TRMO, NAA50, PGK1, ADSL, NSRP1, USP16, CLOCK, EIF5A2, SIMC1, PABPC1, VDAC2, SPOCK1, IQCH, UTP23, STEAP1B, MTRF1L, OXNAD1, ZXDB, CXCL14, HBS1L, COA3, SLU7, DENR, B3GALT9, AK5, CAPZA1, TIAL1, MORN2, POLR3G, UGP2, EPB41L2, GLMN, ATP6V0E1, FAM114A2, DDX59, MRPS17, TRMT2B, GNE, CLNS1A, CSTF1, TSLIG3B, SNRPD3, PRPF38A, SPIN4, CDC5L, MED9, COQ7, ZBTB21, AKAP5, GADD45A, KRAS, NEXMIF, IBTK, UBP1, KIF2A, GPAM, SLK, DDX10, VPS72, CHML, AVL9, STXBP3, RAD23B, IFT46, SCHIP1, RPH3AL, BEND6, NEDD8-MDP1, LCORL, SMNDC1, PPM1A, ABI1, CIAO2A, SOCS5, NPL, C17orf75, ABHD10, RSPRY1, PMAIP1, MED18, EEF1D, TRAPPC8, MFSD2B, CSNK2A1, PRPF18, SGTB, ISCA2, SEPTIN11, USP42, VAPB, SLC25A24, TSEN15, ZNF697, NSMCE1, NT5C3A, AS3MT, GPR180, DIS3, DYNC1I2, GADD45GIP1, RASL10B, SNRPB2, PWWP2A, SASS6, ZBTB11, SNAPIN, IGLON5, TEFM, CEP43, RFK, NME4, ARAP2, UBXN7, MAPRE1, PCCB, NME7, THAP10, ORC3, SLTM, MYL12A, DHX36, NEGR1, GCSH, LRRC8B, DLAT, CHURC1-FNTB, NSL1, TATDN3, ZNF121, EXOC5, REEP5, TOMM5, HDGFL3, SEC24A, RNF6, DUS4L, LIN7C, SYDE2, CAMTA1, PPP1R42, FDFT1, CSTF2T, ARL8B, NDUFC2, UBE2R2, MOB1A, UBA5, NDUFB7, MTCL3, RAP1GDS1, GSKIP, PMCH, HOXA7, EFL1, PKN2, ATP5IF1, ZNF845, CCDC71L, PGRMC1, FAM209A, METTL4, GFPT1, GDAP2, ZNF518B, HPCAL4, RNF138, CBX3, AVPI1, ITPRIPL1, ASF1A, ZNF267, PDP1, PITX3, ZNF143, FBXW2, NOL4, IRF2BPL, CSNK1G3, RTF2, PSAT1, MARCHF1, FBXL3, TBC1D5, RPS27L, CUX1, PPP2R5E, CEP57L1, FERMT1, RNF5, PPP3R1, GGCT, TLK1, SEM1, LSM6, MCUR1, PGRMC2, ETFA, RNGTT, HDAC9, ASNSD1, TRMT10C, SEPTIN10, CCDC85A, HCCS, LYPLA1, LATS1, RP9, ZNF281, HNRNPA3, GCFC2, ANP32E, TOMM22, EMC2, SLC2A13, C11orf58, SNX14, ZNF57, PGGT1B, ZNF562, SENP2, PLGRKT, YME1L1, GPHN, ZC3H14, PECR, RBM12, USP15, LRRC58, C2orf69, CYSTM1, SLC30A1, TRAK2, BCCIP, DESI2, ARHGAP19, MAPK6, RBBP9, MTAP, ELOVL5, RDX, SACS, SBNO1, CLCN3, FAM216A, THOC7, STT3B, CEP170, SIAH2, RLIG1, NUB1, EXOC1, AQR, PLEKHA3, NDUFB3, LIN28B, TENT4B, LARP1B, PSME3IP1, SPIRE1, CPNE4, LGR4, LURAP1L, NXPH2, RUNX2, MRPS35, ZUP1, MARCHF5, HMGN4, YEATS4, CSGALNACT2, MED4, VPS26A, ATMIN, MRPL40, PDE3B, TIGD2, TRA2B, BEX4, INPP5A, RRN3, DENND10, XPNPEP3, OPA1, PDSS2, B3GNT4, RAMAC, STAM, RRP15, STYX, NDUFAF5, CRNKL1, RAD51B, INAFM2, MBD4, GEMIN6, CHMP5, MTMR10, BNIP3, DIRAS1, DNAAF2, OTUD6B, RPGR, RIOK3, SNX12, SPAG9, CFAP20, RIMS2, SRP19, ZMYND11, PROSER1, KRT10, ACP1, CWF19L2, GPR63, SHLD3, OSBPL8, ACBD5, SPATS2L, MYO1B, TIMMDC1, AMZ2, GOLM1, RPRD1B, SCFD1, SLC7A11, GSPT2, YIPF5, CLIC4, DDX3Y, OSGEPL1, PPP2R3C, DPY30, COA8, METTL21A, HAPSTR1, RPL22L1, ZNF804A, EIF4E, DCK, HIGD1A, PRPF40A, SEC61G, ZNF146, ARHGAP29, CCDC51, ELK4, CHRAC1, BLZF1, NUDT21, BCAT1, ZSWIM6, MORF4L1, RAB13, HOMER2, CWC27, USP33, SYNRG, NOL11, THUMPD1, C6orf62, FAM177A1, KITLG, TDP2, ZNF107, PURB, BPGM, NDUFS4, APPL1, ULK4, EHBP1, WDR35, MED7, POLB, BRCC3, SMAD2, LLPH, BPNT1, KLHL5, PALS1, PRKCI, GLRX2, G3BP2, LEPROTL1, SPIN1, LRATD1, PTMS, GLS, MRPL42, FGF2, TADA3, SIRT1, PRR16, TAX1BP1, PDHX, HHIP, VMA21, GRPEL2, GNA13, CSDC2, NSUN3, RAB21, NAA25, TSLIG1, TXLNG, ZNF347, ARPP19, TMEM14C, GON7, SRSF10, TTLL5, KBTBD8, AK4, RPL26L1, NIFK, NDUFA12, TMEM126B, PRELID3B, DGKI, CMPK1, MSH3, PHLPP2, SMARCA5, SLF1, POMZP3, ZNF823, MMGT1, ASRGL1, SLC18A2, EPOP, DDHD2, PSMA4, CLDND1, TSNAX, C1D, SPTY2D1, GBP1, AFF4, PPA1, ATP5MC3, DIAPH2, TVP23B, PCGF5, PARG, MAT2B, TSPYL1, IDS, TPRKB, P3H2, COIL, MEAF6, DYNC2H1, SEPTIN7, NEDD1, IFT57, INAVA, MRPS27, DPP8, FBXO36, RFESD, YWHAE, SOCS6, COMMD7, ZCCHC8, CDK14, CMIP, MCPH1, SHQ1, PPP4R3A, TCFL5, CDC73, SLC38A6, THNSL1, TCF7, CADM1, SRP72, RBBP6, PCDH17, BPNT2, NDUFB10, ZMAT2, CAND1, MRPS6, ODAD2, LSM8, FNIP2, ZNF765, GK, CYB5R5, GALNT4, GTF2A1, MTPN, FUBP1, ENY2, SLC25A40, NDUFA6, CGRRF1, TLK2, SNCA, MYCBP, PARP11, AGA, SUCO, DPH3, ZNF217, HDAC2, CWC22, VTA1, TVP23A, FER, EIF1AX, ZNF35, GATB, DGKG, CLDN12, JUN, RBM27, TAF2, CHTOP, SUV39H2, TAF5, PIGX, PEA15, GUF1, SERP1, CETN3, CNTRL, IPO8, CNIH1
Column: elife-76649-supp1.xlsx-12_FILT-0_2-cluster-4-ensembl

Paper: PMC9377800 (part 2 of 8)
